Gene lists read by software from the paper's tables and supplementary files (Rummagene). Names were converted to human gene symbols, whatever the organism studied; row order is not kept.

Genes (7): SLC10A1, SLC10A2, SLC10A3, SLC10A4, SLC10A5, SLC10A6, SLC10A7
Column: ijms-24-09926.pdf-0-Unnamed_0

Genes (5): SLC22A8, SLCO1B1, SLCO1B3, SLCO2B1, SLCO4C1
Column: ijms-24-09926.pdf-5-SLCO1A2

Paper: PMC10298714
